Gene lists read by software from the paper's tables and supplementary files (Rummagene). Names were converted to human gene symbols, whatever the organism studied; row order is not kept.

Genes (12): YTHDF2, ALKBH5, YTHDC2, WTAP, METTL3, METTL14, ZC3H13, YTHDC1, HNRNPC, RBM15, YTHDF1, FTO
Column: 12894_2021_Article_880.nxml--Gene
Caption: 433 transcription flies, of which **1**  Differential expression of 13 genes in bladderZC3H13YTHDC1HNRNPCYTHDF1METTL3RBM15ALKBH5FTOYTHDC2WTAPYTHDF2METTL14KIAA142

Paper: PMC8439049
